Source: Rummagene, which extracts columns of genes from supplementary tables. Genes are given as human symbols even where the study used another organism, and not in the table's order.

Genes (149): ABCB11 ABCC11 ABCD2 ADAMTS15 ADAMTS9 ADM ADRB2 AKAP3 AMOTL2 ARHGAP20 ATXN7L1 BRSK1 BTG2 C6orf141 CCN1 CDCA3 CEACAM1 CEBPA CHAC1 CHAD CLDN14 CNFN CREBRF CSRNP1 CXCL2 CYP1A2 CYP4F22 DCUN1D3 DDIT3 DDIT4 DEFB132 DLC1 DLL1 DLX2 DRP2 DUSP10 DUSP2 DZANK1 E2F7 EBF1 EGR1 EPHA7 ETV6 FBXO32 FER1L6 FGD6 FHDC1 FIGN FOXO1 FOXP2 FSIP2 FZD4 GAB1 GADD45B GCNT4 GDF15 GFAP GLCCI1 GNG7 GPATCH11 GPR37 GRK3 HECW1 HEPACAM HES1 HIF3A HIPK4 ID4 IER3 IFRD1 IL1B INO80B IRF4 IRS2 KDM6B KLF10 KLF11 KLF15 KLF2 KLHL31 LIPE LPL LSMEM1 MAP3K1 MEOX2 MEX3B MGAT3 MIDEAS MLIP MNT MOGAT1 MYLK4 MYO15A MYO5B NALF1 NEBL NR1D1 NR4A1 NR4A2 NUAK2 OASL PCK1 PDE11A PDE4D PDK4 PDP2 PER1 PIM1 PIM3 PLD6 PM20D1 PNPLA5 PPARGC1A PPARGC1B PPP1R15A PPP1R9A PTPN22 RAB20 RAB3A RAPGEF5 RASD1 RCOR2 REL RFX3 RTL9 RXRG SCIN SETBP1 SIK1 SLC2A9 SLC47A2 SLC7A4 SMAD7 SORL1 SPRY1 SRMS TAS2R20 THSD7B TMPRSS9 TOX TRPM1 UCP1 WEE1 ZBTB16 ZDHHC19 ZFP36 ZFPM2 ZNF608 ZNF831
Column: 41467_2022_31525_MOESM4_ESM.xlsx-Sheet_3_-_Gene_lists_Fig_7a-Gene_lists_corresponding_to_Fig_1d_-_mouse_brown_adipocytes_Lipase_inh_exp
Caption: lipolysis for transcriptional activation by β-adrenergic signals, we used the stimulation protocol depicted (Fig. **1**)  Supplementary Data 1

Genes (118): ARID5B ATF1 ATF3 ATF4 ATF5 BHLHE40 BMAL1 CBFB CEBPA CEBPB CEBPG CENPB CLOCK CREBL2 CREM CTCF DDIT3 E2F3 EGR1 EGR2 ELF2 ELK1 ELK4 ENO1 ESRRA ETS1 ETV3 FOSL1 FOSL2 FOXG1 FOXJ3 FOXN2 FOXN3 FOXO3 FOXO4 GABPA GMEB2 GZF1 HES1 HES6 HIC2 HIF1A HIVEP1 HIVEP2 HMGA2 HOXA9 IRF4 JDP2 JUN JUNB JUND KLF11 KLF13 KLF6 KLF9 MAFF MAX MAZ MECP2 MEF2A MXD1 MXD4 MYCL NFAT5 NFE2L1 NFE2L2 NFIL3 NFYA NFYC NPAS1 NR1D1 NR2C2 NR2F1 NR2F2 NR4A2 NR4A3 NR6A1 NRF1 PATZ1 PBX2 PPARA PPARD PPARG PRDM9 RARA RLF RORA RORC RXRA RXRG SIX1 SIX4 SMAD3 SP1 SREBF1 STAT5A TADA2B TFAP4 TFDP1 TFEB TGIF1 THRA TWIST2 VDR XBP1 YBX1 YBX3 YY1 ZBED3 ZBED4 ZBTB11 ZBTB14 ZBTB16 ZBTB33 ZBTB43 ZEB2 ZFP30 ZKSCAN3
Column: 41467_2022_31525_MOESM5_ESM.xlsx-Suppl_Table_2-Unnamed_1
Caption: motifs contribute to enhancer activity in brown adipocytes under the given conditions. Of these, 1**2**  Supplementary Data 2

Genes (10): CEBPA DDIT3 DDIT4 EBF1 NFIL3 NR1D1 PCK1 PDK4 PER1 PPP1R15A
Column: 41467_2022_31525_MOESM8_ESM.xlsx-Figure_7c-Unnamed_4

Paper: PMC9270495
